Paper: PMC12190423
Gene lists read by software from the paper's tables and supplementary files (Rummagene). Names were converted to human gene symbols, whatever the organism studied; row order is not kept.

Column: cells-14-00909.nxml-Table_1-Gene_Name
Genes (32): IRF5, CD86, MAPK1, HLA-DQB1, LPAR1, MMP2, IFNG, IL10, ARG2, FABP4, TGM2, KDM6B, KLF4, STAT1, MMP9, NOX1, MERTK, IL6, STAT3, CCL20, IL27RA, CD68, HLA-DQA1, MRC1, STAT6, CCL22, GAPDH, IDO1, LPAR2, SOCS3, CCL15, IL23A
